Gene lists read by software from the paper's tables and supplementary files (Rummagene). Names were converted to human gene symbols, whatever the organism studied; row order is not kept.

Genes (25): ALPL, C5AR1, CLEC7A, DHRS9, EGFLAM, FANCE, GLDN, GLS2, GZMA, HSD17B14, IL18, INSC, KBTBD8, KL, LIPA, MAL, PNPLA3, RAB7B, RPP25, SNAP25, SRXN1, TMEM144, TMEM92, TREM1, WDFY4
Column: 12931_2022_Article_2198.nxml--FERRET; 12931_2022_Article_2198.nxml--Human
Caption: all three species, whereas 77 (28.9%) were also differentially expressed in humans, and 90 (**3**)  25 Smoke-related DEGs identified in the ferret and human lungs shown in order of statistically significance for the ferret studyDHRS9LIPARAB7BTMEM92HSD17B14C5AR1WDFY4IL18ALPLCLEC7ATMEM144TREM1KBTBD8GLDNSRXN1GLS2GZMARPP25SNAP25KLINSCPNPLA3EGFLAMMALFANCE

Genes (25): ATP6V0D2, BLVRA, CD180, CD53, CD68, CD84, CD86, CTSB, CTSS, CTSZ, CYP1B1, GRN, IGSF6, INHBA, LITAF, MS4A7, MSR1, NEK6, P2RX4, PLD3, SLC11A1, SLC15A3, SLC7A11, TYROBP, UCHL1
Column: 12931_2022_Article_2198.nxml--MOUSE; 12931_2022_Article_2198.nxml--HUMAN

Genes (52): ABCG1, ALOX5, APOE, ATP6V0D2, BLVRA, CCNB2, CD180, CD53, CD68, CD84, CD86, CTSB, CTSS, CTSZ, CYBB, CYP1A1, CYP1B1, FCER1G, FGA, FGG, GNA15, GPNMB, GRN, HMMR, IGSF6, INHBA, KMO, LITAF, MARCO, MMP12, MS4A7, MSR1, NCF1, NCF2, NEK6, P2RX4, PADI2, PDE1B, PKIB, PLD3, SAMSN1, SLC11A1, SLC15A3, SLC16A6, SLC7A11, SNX10, SPP1, TIPE2, TREM2, TRPV2, TYROBP, UCHL1
Column: 12931_2022_2198_MOESM5_ESM.xlsx-FERRET_MOUSE_HUMAN-FERRET; 12931_2022_2198_MOESM5_ESM.xlsx-FERRET_MOUSE_HUMAN-MOUSE; 12931_2022_2198_MOESM5_ESM.xlsx-FERRET_MOUSE_HUMAN-HUMAN
Caption: plot in Fig. 4B that illustrates commonalities between the ferret, human, and mouse genomes, **5**  Additional file 5: Table S4. Complete list (52) of DEGs in common between ferret, mice, and human transcriptome

Genes (261): ABCB4, ABCC12, ABCG1, ACAN, ACER3, ADGRE3, ADGRF3, ADIPOQ, ADORA2A, AFM, ALLC, ALOX5, ALPL, AMHR2, ANLN, APLNR, APOA1, APOE, ARL11, ARL4C, ASB16, ASPHD1, ATP6V0D2, AUNIP, AXDND1, BIRC5, BLVRA, BPI, BTLA, C19orf38, C1QTNF6, C5AR1, CACNA1E, CCNB2, CCR10, CCR6, CD180, CD1D, CD36, CD48, CD53, CD5L, CD68, CD83, CD84, CD86, CDSN, CELF4, CENPA, CEP55, CERS6, CFAP58, CHIT1, CHRDL2, CLEC4D, CLEC4E, CLEC7A, CLGN, CNTN1, COL15A1, CPA3, CPM, CPNE5, CPO, CRLF2, CSF3, CSTB, CTRL, CTSB, CTSK, CTSS, CTSZ, CUX2, CXCL10, CXCL8, CXCR3, CYB561A3, CYBB, CYP1A1, CYP1B1, DCSTAMP, DGKB, DHRS9, DMKN, E2F8, EGFLAM, EML6, F9, FAM186B, FANCE, FAXC, FBN2, FCER1G, FCRL1, FGA, FGB, FGG, FNDC1, FOLR3, GATA4, GCGR, GDF6, GFRA2, GHRH, GLDN, GLS2, GNA15, GPNMB, GPR150, GPR156, GPR176, GPR18, GPR34, GRM2, GRN, GSDME, GZMA, HES4, HMMR, HORMAD1, HOXD9, HPGDS, HSD17B14, HTR2A, IFITM10, IGF1, IGF2BP3, IGSF6, IL18, IL1R2, IL21R, IL4I1, IL5RA, INHBA, INSC, INSRR, IYD, IZUMO1R, KBTBD11, KBTBD8, KIAA1755, KIF18B, KIT, KL, KLHL38, KMO, LIPA, LITAF, LRP3, LRRC25, LZTS1, M1AP, MAG, MAL, MARCO, MASTL, MCM10, MGLL, MMP12, MPEG1, MS4A7, MSR1, MYL2, MZB1, NAP1L2, NCF1, NCF2, NCF4, NEK6, NFAM1, NGF, NIBAN3, NOCT, OPTC, OTX2, OXER1, P2RX4, P2RY12, P2RY2, PADI2, PARPBP, PAX5, PAX8, PCDHAC2, PCSK1, PDE1B, PIEZO2, PIWIL2, PIWIL4, PKIA, PKIB, PLD3, PLIN2, PNPLA3, POU2AF1, PPM1H, PRKG2, PRPH2, PRR11, PRSS53, PTGER1, QPCT, RAB17, RAB42, RAB7B, RACGAP1, RPP25, RRM2, RSKR, RTN1, RTN4RL2, S100A8, SACK1B, SAMSN1, SARM1, SBSN, SCG5, SCN5A, SEMA5B, SERPINE3, SEZ6L2, SHCBP1, SLC11A1, SLC15A3, SLC16A6, SLC23A2, SLC2A11, SLC37A2, SLC5A2, SLC6A3, SLC7A11, SMC1B, SMCO2, SNAP25, SNTG1, SNX10, SPP1, SPTA1, SRXN1, ST3GAL4, STAP1, STX1B, TAC1, TENM3, TIPE2, TMEM144, TMEM86B, TMEM92, TNFRSF13C, TNFRSF17, TREM1, TREM2, TRH, TRPM1, TRPV2, TULP1, TYROBP, UCHL1, UPB1, WDFY4, ZNF831
Column: 12931_2022_2198_MOESM1_ESM.xlsx-Sheet1-GENESYMBOL
Caption: RNA-seq data from **1**  Additional file 1: Table S1. RNA-seq data for 12 samples (six biological replicates each for air and smoke experimental conditions) sequenced using an Illumina NextSeq 500 System. [GEO Accession Number GSE193749]

Paper: PMC9552453
